Source: Rummagene, which extracts columns of genes from supplementary tables. Genes are given as human symbols even where the study used another organism, and not in the table's order.

Genes (1739): AACS, AAK1, ABCC3, ABCG8, ABHD17A, ABHD18, ABHD5, ABHD6, ABI1, ABI2, ABLIM1, ABLIM3, ABRAXAS2, ABTB2, ACAA2, ACAD9, ACADL, ACADVL, ACAP2, ACAT2, ACBD3, ACBD4, ACER1, ACOT7, ACOX1, ACP5, ACSL4, ACSS2, ACTB, ACTG1, ACTL10, ACTN4, ACTR10, ACTR1A, ACTR2, ACTR3, ACTR6, ADAM15, ADAM17, ADAMTS3, ADAT3, ADD3, ADSS1, AFTPH, AGA, AGBL3, AGFG2, AGMAT, AGO1, AGPAT3, AHNAK, AHNAK2, AHSA1, AIMP1, AIRE, AK5, AK7, AKAP13, AKAP8L, AKT1, AKT2, ALAS1, ALDH3B2, ALG5, ALOX12, ALOX15, AMOTL1, AMZ2, ANAPC13, ANKHD1, ANKLE2, ANKRD12, ANKRD22, ANKRD35, ANKRD9, ANKS6, ANO10, ANO9, ANP32A, ANXA8, ANXA8L1, AOAH, AP1G1, AP1M2, AP1S1, AP2A1, AP2S1, AP3S2, APBB1IP, APH1A, API5, APLP2, APP, ARF1, ARF3, ARF6, ARFGAP2, ARFIP1, ARHGAP18, ARHGAP22, ARHGAP23, ARHGAP30, ARHGAP5, ARHGEF10L, ARHGEF12, ARHGEF2, ARHGEF35, ARID1B, ARID2, ARID4A, ARID4B, ARL15, ARL4D, ARL6, ARL6IP1, ARL8A, ARL8B, ARLN, ARMCX6, ARPC1A, ARPC2, ARPC3, ARPC4, ARPC5, ARPC5L, ASIC3, ATF6, ATF6B, ATF7IP, ATG14, ATG3, ATG4B, ATN1, ATOSB, ATP10B, ATP10D, ATP11B, ATP1B1, ATP2A2, ATP2B4, ATP2C2, ATP5F1C, ATP5F1D, ATP5MC1, ATP5ME, ATP5MG, ATP5PD, ATP5PF, ATP6AP1, ATP6V0A1, ATP6V0B, ATP6V0D1, ATP6V0E1, ATP6V1A, ATP6V1G1, ATP8B3, ATXN3, AURKAIP1, AXIN1, B3GNT4, BABAM1, BAD, BAG1, BAZ1A, BBLN, BBOX1, BCHE, BCL6, BCL7C, BDH1, BGLAP, BHLHE40, BICDL2, BIRC6, BLNK, BLTP2, BLVRB, BMS1, BORCS5, BORCS6, BPTF, BRF2, BRI3BP, BRK1, BRWD1, BRWD3, BSCL2, BTF3L4, BTG1, C12orf75, C12orf76, C19orf33, C1orf122, C1orf21, C1orf210, C1orf74, C22orf31, C22orf39, C3orf52, C3orf62, C3orf70, C6orf132, C9orf43, C9orf78, CAAP1, CAB39, CACNA1H, CACYBP, CADM4, CALCOCO2, CALM2, CALM3, CALML3, CALML5, CALR, CAMLG, CAND1, CAP1, CAPNS1, CAPNS2, CAPZB, CARS2, CASP1, CASP14, CASP4, CASP8AP2, CASP9, CASS4, CATSPERD, CATSPERG, CBLC, CBX4, CC2D1A, CCDC12, CCDC171, CCDC25, CCDC85B, CCDC91, CCNE2, CCNYL1, CCR1, CCR5, CCR6, CCSAP, CCT8, CD1A, CD1B, CD2AP, CD300A, CD33, CD52, CD55, CD9, CDC40, CDC42, CDC42BPB, CDC42BPG, CDC42EP1, CDC42EP4, CDH1, CDH12, CDK5R1, CDKN2D, CDRT4, CDS1, CEACAM19, CEBPA, CEBPB, CELSR2, CENPX, CEP170B, CEP350, CEP95, CFAP157, CFAP298, CFAP36, CFAP70, CFAP90, CFL1, CHCHD5, CHD4, CHD7, CHD8, CHD9, CHL1, CHMP1A, CHMP4B, CHP1, CHST12, CIAPIN1, CIITA, CIMAP2, CINP, CIRSR, CKAP5, CLCA2, CLCN3, CLDN1, CLDN23, CLDN4, CLIC1, CLIC3, CLINT1, CLIP1, CLIP4, CLMB, CLTC, CMAS, CMC4, CMIP, CMPK1, CMTR2, CMYA5, CNFN, CNGA1, CNOT10, COA4, COA7, COBL, COL8A2, COMMD8, COP1, COPB2, COPE, COPS6, COPS7A, COQ2, COX14, COX20, COX5B, COX6A1, COX6B1, COX7B, COX7C, CPEB2, CPSF2, CRABP2, CRACDL, CREB1, CREG1, CRELD1, CRELD2, CRIP2, CRNKL1, CRNN, CROCC, CRTC3, CSDE1, CSNK1A1, CSNK1G2, CSNK2A1, CST3, CSTA, CSTB, CTNNA1, CTSD, CUL4A, CWC22, CWH43, CXCL16, CXCR5, CYB561, CYB5R2, CYC1, CYCS, CYP27C1, CYP2J2, CYP4F22, CYP4F3, CYP51A1, CYTIP, DAAM1, DAPL1, DBNDD2, DBNL, DBP, DCLK2, DCSTAMP, DCTN2, DCTN3, DCTN5, DCUN1D2, DCUN1D5, DDAH2, DDOST, DDT, DDX10, DDX21, DDX41, DEAF1, DEGS1, DENND10, DENND6B, DESI2, DFFA, DGAT2, DGKZ, DHCR24, DHCR7, DHDDS, DHRS1, DHRS7, DHX29, DIRAS1, DLAT, DLG1, DLX3, DMKN, DNAAF1, DNAJB11, DNAJB2, DNAJC19, DNAJC3, DNAJC9, DNAL1, DNTTIP2, DOCK2, DOK3, DPEP2, DPF3, DPH2, DPM1, DPP9, DRC9, DRG2, DSC1, DSG1, DSP, DSTN, DUOX1, DUOXA1, DUSP2, DUSP22, DXO, DYNC1H1, DYNC1LI2, DYRK1A, EBAG9, EBPL, ECHDC1, EDARADD, EDDM13, EDF1, EEA1, EFL1, EFNA3, EFNA4, EFS, EIF1AX, EIF2B1, EIF2B5, EIF2S1, EIF3B, EIF3K, EIF4EBP2, EIF5A, EIF6, ELF2, ELOA, ELOF1, ELOVL1, ELOVL6, EMB, EMP2, ENDOU, ENOPH1, ENSA, EP400, EPB41, EPB41L5, EPHB1, EPHB6, EPN2, EPPK1, EPRS1, EPS8L2, ERBB2, ERBB4, ERCC8, ERG28, ERGIC2, ERP29, ETF1, EVI5, EVI5L, EVPL, EXOC6B, EXOC7, EXOSC4, EYA2, EZR, F2RL1, F3, FAAH2, FABP5, FAIM, FAM111A, FAM114A1, FAM120AOS, FAM131C, FAM162A, FAM168B, FAM171B, FAM174C, FAM177A1, FAM185A, FAM219A, FAM234A, FAM3C, FARP2, FASN, FAT1, FBXL12, FCGBP, FCHO2, FDPS, FDX1, FERMT3, FFAR4, FHL1, FIBP, FIP1L1, FIZ1, FKBP4, FLAD1, FLRT3, FMO5, FN3KRP, FNBP1, FNBP4, FOXN1, FRAT1, FRMD3, FRY, FRYL, FUBP3, GAB2, GABPB2, GADD45GIP1, GAN, GAS6, GATA3, GDE1, GDI1, GFOD1, GGH, GGT6, GID4, GIPC1, GJB5, GLO1, GLRX5, GLT8D1, GNA13, GNA15, GNAS, GNB2, GNG12, GNG5, GNG5B, GNL3, GNPTAB, GOLGB1, GOPC, GORASP2, GOSR1, GOT1, GPATCH3, GPC1, GPLD1, GPN1, GPR107, GPR157, GPR39, GPRIN2, GPS2, GPT, GRHL1, GRIK2, GRK2, GRSF1, GSKIP, GSN, GSTA4, GSTK1, GSTT2B, GTF2A2, GTF2E2, GTF2IRD2B, GTF3C5, GTF3C6, GTPBP3, GTPBP4, GUF1, GUK1, GYG1, H1-3, H1-4, H2AC25, H2AX, H2BC26, H3-3B, H3C12, H4C2, HACL2, HAX1, HCAR3, HDAC1, HDAC5, HDGF, HDLBP, HEBP2, HECTD3, HECTD4, HIGD1A, HIPK1, HIPK3, HIVEP1, HK1, HLA-B, HM13, HMCES, HMG20A, HMG20B, HMGCR, HMGCS1, HMGN1, HMGXB3, HNRNPA3, HNRNPAB, HNRNPC, HNRNPD, HNRNPDL, HNRNPK, HOMER2, HOOK3, HOPX, HOXC13, HPSE, HS2ST1, HSD17B1, HSD17B10, HSD17B12, HSD17B4, HSD17B7, HSD3B7, HSDL2, HSF1, HSP90AA1, HSP90AB1, HSP90B1, HSPA4, HSPA4L, HSPA5, HSPB1, HTATIP2, HTATSF1, HUWE1, HYCC2, IARS2, IBA57, ICOSLG, ID4, IDH3A, IDI1, IDNK, IER2, IFFO2, IFITM10, IFT80, IGBP1, IGF1R, IGFL2, IGFL3, IGSF11, IK, IKBKG, IKZF2, IL17RE, IL18R1, IL1RN, IL33, INAVA, INF2, INO80E, INPP5A, INPP5F, INTS12, INTS2, INTU, IQGAP1, IRAK1, IREB2, IRF2, IRF2BP1, IRF2BP2, IRF8, ITGB1BP1, ITPA, ITPR1, ITPR2, ITPR3, ITSN2, IVL, JAGN1, JAK1, JAK2, JARID2, JMJD4, JOSD2, JUP, KANK1, KATNA1, KATNBL1, KCMF1, KCNJ11, KCNK6, KCNQ2, KCNS1, KCTD1, KCTD13, KCTD17, KCTD21, KDELR1, KDM1B, KDM6A, KDSR, KIF11, KIF1C, KIF21A, KIF25, KLF4, KLF6, KLHL42, KLK1, KLK11, KLK7, KMT2C, KPLCE, KPNB1, KREMEN1, KREMEN2, KRT1, KRT10, KRT17, KRT2, KRT72, KRT73, KRT77, KRT78, LACC1, LACTB, LAGE3, LAMP1, LAMTOR2, LAMTOR3, LAMTOR4, LAP3, LAPTM4B, LARS1, LEMD1, LENG8, LEPROTL1, LGALS7, LGALSL, LIAT1, LIN7B, LIPM, LITAF, LLGL2, LMNA, LMNTD2, LMO7, LMTK3, LNPEP, LPCAT4, LPL, LRMDA, LRP11, LRP6, LRRC25, LRRC27, LRRC58, LRRC63, LRRFIP2, LRSAM1, LSM1, LSM10, LSM14A, LSM2, LTAP1, LTN1, LUZP1, LY6G6C, LYNX1, LYPD3, LYPD6B, LYRM2, LZIC, MACC1, MACF1, MACROH2A1, MAFB, MAGED1, MAGI1, MAGT1, MAL2, MALL, MALT1, MAML3, MAN2A1, MAN2B2, MANF, MANSC1, MAP2, MAP3K14, MAP3K4, MAP4, MAP4K5, MAP6D1, MAP7D1, MAPK1, MAPK13, MAPK14, MAPK7, MAPK8IP3, MAPRE2, MARCHF2, MARK2, MAT2B, MBD2, MBD4, MBD5, MBOAT2, MC1R, MCF2L, MCUR1, MDH2, ME1, MED11, MED13, MED22, MED31, MED8, MEGF8, MEIS1, METRNL, METTL22, METTL25B, METTL9, MFSD6, MGAT4A, MGLL, MICAL2, MICOS10, MICOS13, MIER1, MIER3, MIF, MIGA2, MIMS2, MIOS, MISP3, MKRN1, MKRN2OS, MLEC, MLLT3, MMAB, MMGT1, MOB4, MORF4L1, MOSMO, MOSPD2, MOSPD3, MOV10, MPC1, MPP7, MPST, MPV17L, MRFAP1, MROH6, MRPL19, MRPL20, MRPL39, MRPL4, MRPL40, MRPL41, MRPL46, MRPL49, MRPL55, MRPL58, MRPS11, MRPS15, MRPS18A, MRPS30, MRPS7, MSH3, MSL1, MST1, MSTO1, MTA2, MTCH1, MTDH, MTF1, MTHFSD, MTMR7, MTREX, MTX3, MUC15, MVD, MVK, MYBPHL, MYCBP2, MYG1, MYH14, MYL6, MYO1E, MYO5B, MYOF, MYOM3, N4BP2L2, N4BP3, NAA30, NAA35, NAGPA, NAPRT, NAXE, NBEAL2, NBPF9, NCBP2AS2, NCK1, NCKAP1, NCOA4, NCOR2, NCS1, NDRG1, NDRG2, NDUFA12, NDUFA8, NDUFA9, NDUFAF5, NDUFAF8, NDUFB2, NDUFB7, NDUFB9, NDUFC1, NDUFC2, NDUFS5, NDUFV2, NECTIN2, NECTIN4, NEDD8, NELFB, NF2, NFAM1, NFATC2, NFX1, NHERF1, NHLH2, NHLRC1, NHP2, NHSL1, NHSL3, NIBAN2, NIP7, NIPAL1, NKIRAS2, NLRX1, NMNAT3, NMRK1, NOC4L, NOD2, NOL3, NOL7, NOS1AP, NOXRED1, NPEPPS, NPTN, NQO1, NR2F6, NSD1, NSD3, NSDHL, NTF4, NTN5, NTNG2, NTPCR, NUAK1, NUAK2, NUCLEOLIN, NUDCD2, NUDT21, NUDT8, NUFIP2, NUMB, NUP155, NUP62, NUP93, NUS1, NYAP1, OCIAD1, ODC1, OLFM2, OLR1, OR5P2, ORC4, ORC5, ORMDL1, OSBP, OSBPL11, OSBPL8, OST4, P3H3, PA2G4, PALLD, PANK1, PAPOLG, PAPSS1, PARN, PATJ, PAXIP1, PBRM1, PCDHGA9, PCGF3, PCSK4, PCSK6, PCSK7, PCTP, PCYT1A, PCYT2, PDCD11, PDCD2, PDCD4, PDCD6, PDCD6IP, PDIA3, PDIA4, PDIA6, PDLIM2, PDLIM4, PDLIM5, PDZD11, PDZK1IP1, PEA15, PEAK1, PEBP1, PEF1, PER3, PERP, PEX3, PFDN1, PFKFB4, PFKL, PFN1, PGAM1, PGAM5, PGAP2, PGAP4, PGLYRP2, PGLYRP3, PGRMC1, PHB1, PHF21A, PHLDA2, PHLDA3, PIGC, PIGF, PIGH, PIGQ, PIGX, PIH1D1, PIK3C2B, PIM3, PIP4K2C, PJA2, PKIG, PKP1, PKP3, PLA2G2F, PLA2G3, PLAA, PLAGL1, PLBD1, PLCB1, PLEKHA5, PLEKHF2, PLEKHN1, PLLP, PLP2, PLPP1, PLS3, PLXDC2, PLXNA2, PLXNB2, PMEL, PMS2, PMVK, PNMA5, PNPLA4, PNPLA8, PNRC1, PODNL1, POF1B, POGK, POGLUT3, POLH, POLR1A, POLR1F, POLR1H, POLR2C, POLR2E, POLR2I, POLR3B, POLR3E, POLR3F, PON2, POP5, POU2F3, PPAN, PPDPF, PPFIA1, PPFIA3, PPIA, PPIB, PPIC, PPIE, PPIG, PPIL3, PPL, PPP1R12C, PPP1R14C, PPP1R3D, PPP1R7, PPP2R5C, PPP4R2, PPP6R1, PPP6R2, PRADC1, PRDM2, PRDX1, PRDX2, PRG2, PRICKLE1, PRKACA, PRKAR1A, PRKAR2A, PRKCD, PRKRA, PRLR, PRNP, PROB1, PROCA1, PROSER1, PRPF38A, PRPF40A, PRPF8, PRPSAP1, PRR13, PRSS27, PRX, PSAP, PSD, PSD3, PSD4, PSEN1, PSENEN, PSMA1, PSMA3, PSMA5, PSMA7, PSMB1, PSMB3, PSMB5, PSMB6, PSMC1, PSMD11, PSMD12, PSMD4, PSMD6, PSMD8, PSME1, PTBP1, PTBP3, PTDSS2, PTEN, PTGR3, PTMA, PTMS, PTPN11, PTPN12, PTPN21, PTPN4, PTPRA, PTPRU, PXMP2, QTRT2, RAB10, RAB11A, RAB11FIP4, RAB1B, RAB25, RAB2A, RAB38, RAB3D, RAB3GAP1, RAB3IP, RAB40C, RAB4A, RAB5C, RAB5IF, RAB6A, RAB8A, RABGAP1, RABL6, RAC1, RAD21, RAD23B, RAET1E, RALBP1, RALY, RANBP6, RANGAP1, RAP1A, RAP2C, RAPH1, RARG, RASA2, RASGEF1B, RASSF9, RBCK1, RBP7, RBX1, RCAN3, RCC1L, RCC2, RCN2, RDH11, RDH12, REEP5, REPIN1, REPS1, RER1, REX1BD, REXO2, RFC2, RGMB, RHOD, RHOG, RHOT1, RHOV, RIDA, RLIM, RMND5B, RNASE6, RNASEH2C, RND3, RNF126, RNF135, RNF139, RNF144B, RNF146, RNF149, RNF167, RNF170, RNF19A, RNF208, RNF214, RNF217, RNF225, RNF24, RNF8, RNFT1, RNH1, ROBO1, ROMO1, RPA1, RPGRIP1L, RPS6KA3, RPTOR, RRAGA, RRP36, RRP7A, RTF1, RTN3, RTN4, RTRAF, RUBCN, RUFY3, RWDD1, RWDD3, RXRA, S100A14, S100A16, SACK1B, SACK1D, SAMD11, SAR1A, SBDS, SCARA3, SCCPDH, SCD, SCD5, SCEL, SCP2, SCRN2, SDC1, SDHAF1, SDHC, SDR16C5, SEC11C, SEC22A, SEC23B, SEC24C, SEC31A, SEC61B, SELENOF, SELENOI, SELENOK, SEMA3F, SEPTIN5, SEPTIN7, SERBP1, SERF2, SERINC5, SERPINA12, SERPINB5, SERPINE3, SERPINF2, SET, SETD7, SF3B1, SFMBT2, SFN, SGMS2, SH2D4A, SH3BGRL3, SH3BP1, SH3BP2, SH3GLB2, SH3KBP1, SH3RF2, SHARPIN, SHLD3, SIKE1, SIL1, SIPA1, SKIC8, SLAIN2, SLBP, SLC10A3, SLC11A2, SLC16A10, SLC16A5, SLC23A1, SLC25A1, SLC25A11, SLC25A15, SLC25A33, SLC28A3, SLC2A6, SLC30A5, SLC33A1, SLC33A2, SLC39A11, SLC39A2, SLC39A4, SLC50A1, SLC52A2, SLC5A1, SLC67A2, SLC71A1, SLC71A2, SLC9A9, SLC9C1, SLCO3A1, SLFN12, SLIRP, SLPI, SLTM, SLU7, SLURP1, SLURP2, SMAGP, SMAP1, SMARCC1, SMARCD3, SMARCE1, SMDT1, SMG1, SMG8, SMIM15, SMIM29, SMIM30, SMIM5, SMPDL3A, SMU1, SNRNP200, SNRNP27, SNTB2, SNX14, SNX27, SNX3, SNX33, SNX6, SORD, SORT1, SOWAHB, SPAG16, SPAG7, SPAG9, SPATC1L, SPCS1, SPCS2, SPDYE16, SPIN2B, SPINK5, SPRR1B, SPRTN, SPRY1, SPRYD3, SPRYD7, SPTAN1, SPTBN1, SPTBN2, SPTLC3, SPTSSB, SQLE, SRP68, SRP9, SRPK1, SRRM2, SRRM3, SRSF1, SRSF2, SRSF3, SRSF5, SRSF9, SRXN1, SS18L2, SSH3, SSRP1, SSU72, STAC2, STARD4, STARD7, STAT1, STIP1, STK25, STK26, STKLD1, STMP1, STON1, STRN, STRN4, STT3B, STUB1, STX10, STX17, STX6, STX7, STXBP3, SULT2B1, SUMO2, SUMO4, SUN2, SUSD2, SUZ12, SWAP70, SYCE1, SYN1, SYNC, SYTL2, TAC1, TACSTD2, TADA1, TAF13, TAF5, TAF6, TAGAP, TANC1, TAOK3, TAP1, TAX1BP1, TBC1D7, TCEAL4, TCEAL8, TCEAL9, TCERG1, TCTA, TECR, TEN1, TENT5B, TERF2IP, TET2, TET3, TFAM, TFEC, TFG, TFIP11, TFPT, TGFB1I1, TGM2, TGM5, THEM5, THEM6, THOC7, THRA, TIFA, TIFAB, TIMM13, TIMM17A, TIMM29, TIMM8B, TIMM9, TINCR, TIRAP, TLCD1, TLE3, TLK1, TM7SF2, TM7SF3, TM9SF3, TMA7, TMBIM4, TMBIM6, TMC4, TMED10, TMED4, TMED9, TMEM106B, TMEM121, TMEM134, TMEM141, TMEM14C, TMEM154, TMEM177, TMEM179B, TMEM18, TMEM184A, TMEM192, TMEM203, TMEM209, TMEM238, TMEM254, TMEM256, TMEM265, TMEM266, TMEM45A, TMEM54, TMEM59, TMEM61, TMEM68, TMEM74B, TMEM79, TMEM8B, TMPRSS12, TMSB4X, TMUB1, TNNT1, TNNT2, TOP6BL, TP53BP2, TPI1, TPM3, TPP2, TRADD, TRAF7, TRAPPC2B, TRAPPC3, TRAPPC5, TRAPPC6B, TRIAP1, TRIM29, TRIM33, TRIM34, TRIM7, TRIM72, TRIP11, TRMT112, TSKU, TSLIG3C, TSNAX, TSPAN31, TSPAN7, TSPO, TSPYL1, TSR1, TSR2, TSSK4, TST, TSTD1, TTC1, TTC22, TTC3, TTC31, TTC32, TTC39C, TTI2, TTLL3, TUBA1C, TUBA4A, TUBB2A, TUBB4B, TUSC1, TUT7, TWSG1, TYW5, UBA3, UBA5, UBAC1, UBE2J2, UBE2Q1, UBE2QL1, UBL5, UBQLN1, UBR3, UBTF, UBXN2A, UCP3, UFL1, UFM1, UPF1, UPF3A, UQCC1, UQCC6, UQCR10, UQCRFS1, USP10, USP19, USP20, USP22, USP34, USP42, USP46, USP54, UTP3, UTRN, VAMP8, VASP, VAT1, VBP1, VCF1, VMA22, VMO1, VPS13A, VPS25, VPS26B, VPS28, VPS29, VPS36, VPS39, VPS4A, VPS4B, VTA1, VTI1B, VWA3A, VWCE, WASHC3, WASHC5, WBP2NL, WDFY1, WDFY2, WDR11, WDR41, WDR62, WDR73, WDR81, WFIKKN1, WHR1, WNT10B, WNT2, WTAP, WWC1, WWC3, XBP1, XKR6, XPO5, XPO6, XPO7, YBX3, YIF1A, YIPF1, YME1L1, YTHDF2, YWHAB, YWHAE, YY1, ZBTB38, ZBTB6, ZBTB7B, ZC3H3, ZC3H7B, ZC4H2, ZCCHC17, ZCRB1, ZDHHC24, ZDHHC6, ZDHHC7, ZFP36L1, ZFP62, ZFX, ZFYVE21, ZG16B, ZIK1, ZMAT2, ZMIZ1, ZMYND8, ZNF106, ZNF107, ZNF134, ZNF138, ZNF185, ZNF274, ZNF287, ZNF337, ZNF385A, ZNF444, ZNF524, ZNF532, ZNF544, ZNF564, ZNF57, ZNF579, ZNF580, ZNF592, ZNF611, ZNF626, ZNF687, ZNF708, ZNF750, ZNF772, ZNF808, ZNF844, ZNF880, ZNFX1, ZNRF1, ZSCAN20, ZSWIM8, ZW10
Column: 41418_2023_1142_MOESM6_ESM.xlsx-Sheet1-Supplementary_data_3_Genes_positively_correlated_with_HOXC13-AS_in_skin_granular_cells_correlation_coefficients_cor_0_FDR_0_05
Caption: We performed a single-cell RNA-sequencing (scRNA-seq) analysis of human skin (n = **3**)  Dataset 3

Paper: PMC10154349
